Paper: PMC4436975
Source: Rummagene, which extracts columns of genes from supplementary tables. Genes are given as human symbols even where the study used another organism, and not in the table's order.

Column: v1.xml-Table_2-Target
Genes (6): HDAC9, MAP2K7, PDGFRB, KDR, AURKA, MDM2
